Paper: PMC11926069
Source: Rummagene, which extracts columns of genes from supplementary tables. Genes are given as human symbols even where the study used another organism, and not in the table's order.

Column: 41598_2025_94424_MOESM1_ESM.docx-1-gene_name
Genes (320): A4GNT, ABCD2, ACSM6, ACTL8, ADAM2, ADAM20, ADAMDEC1, ADGB, ADGRG4, ADH1B, ADRA1A, AGER, AMBP, AMELY, ANGPTL7, AOAH, APOA4, APOC3, APOF, ARMH2, ASCL1, BARX1, BLID, BLK, BPIFA1, BPIFA2, BPIFB2, BPIFB4, BPIFB6, BTBD18, BTLA, C1orf141, C1orf87, C6orf118, CALCA, CALCB, CALHM6, CALML3, CALY, CARD18, CASP14, CBR1, CCDC175, CCL19, CCR4, CCR6, CCR7, CD177, CD19, CD22, CD300LG, CD40LG, CD48, CD84, CDHR4, CFAP100, CGA, CHIT1, CHRNA2, CIROP, CLC, CLDN18, CLEC10A, CLEC17A, CLEC4A, CLEC4C, CLEC6A, CNR2, COL25A1, CPLX2, CPS1, CR1, CRLF1, CTAG2, CTCFL, CTNND2, CXCL13, CXCL9, CXCR5, CYBB, DCAF4L2, DDI1, DEFB126, DKK4, DLK1, DNAH9, DNAI2, DTHD1, ENO3, ERICH3, ERVH48-1, ERVW-1, ETNPPL, F2, FCER2, FCRL1, FCRL3, FCRL4, FDCSP, FGA, FGB, FGF21, FGF4, FGG, FGL1, FOXI3, FXYD4, FZD10, G6PC1, GAB4, GAGE1, GAGE2A, GAST, GC, GIMAP5, GKN1, GNAT3, GP2, GPM6A, GPR101, GPR174, GPR18, GPR22, GPR31, GPR50, GPR52, GREM2, GZMK, H1-1, H1-3, H1-5, H2AC12, H2AC14, H2AC21, H2AC4, H2BC10, H2BC14, H2BC3, H3C11, H3C2, H3C3, H3C7, H3Y1, H4C1, H4C13, H4C3, H4C4, H4C6, HEMGN, HEPACAM, HOXA11, HOXD11, HTR3B, HTR3C, HTRA4, ICOS, IFNK, IGF2BP1, IHH, IL21, INHA, INSL4, IRF8, ITK, KCNA1, KCNJ13, KCNJ18, KCNQ2, KCNU1, KCTD4, KEL, KLK12, KLK14, KLRC4, KRT13, KRT14, KRT20, LCN15, LCNL1, LILRA4, LIN28A, LIN28B, LRRC74B, MAB21L2, MAEL, MAGEA1, MAGEA10, MAGEA4, MAGEA8, MAGEA9, MAGEA9B, MAGEB2, MAS1L, MS4A1, MUC17, MUC2, MUCL3, MYCN, MYL1, MYOC, MYT1, NCR3, NEUROD1, NEUROD4, NIBAN3, NKX2-3, NLRP11, NLRP13, NLRP5, NLRP8, NOTUM, NPAS3, NPW, NTS, NXF3, OBP2A, OR10A2, OR13H1, OR14J1, OR1L6, OR2AG1, OR2D2, OR2D3, OR2I1, OR3A1, OR51I2, OR51M1, OR52B6, OR52H1, OR56B2, OR6A2, OR6N1, P2RY12, P2RY13, PAGE1, PAGE2, PAX5, PAX7, PBOV1, PCK1, PCSK1, PCSK2, PGC, PHOX2A, PHOX2B, PITX2, PLA2G2D, PLEK, PNLIPRP3, PNMA5, PRR20G, PRSS33, PRSS56, PTCRA, PTPRC, PYHIN1, REDIC1, REG4, RHCG, SCGB1A1, SCIMP, SCML4, SCN4A, SERPINA9, SERPINB12, SH2D1A, SLC12A3, SLC14A2, SLC18A1, SLC30A10, SLC38A8, SLC9A4, SLFN14, SMIM18, SMR3B, SOHLH1, SPANXD, SPDYC, SPIB, SPX, SRARP, SST, SULT1C3, TAF11L11, TAF11L12, TAS2R13, TAS2R3, TAS2R30, TAS2R46, TAS2R50, TCL1A, TENM1, TF, TFEC, TFF2, THEMIS, TIFAB, TIMD4, TLR10, TLR7, TLR8, TM4SF20, TNFRSF13B, TNR, TRAF3IP3, TRAT1, TSPYL6, UBQLN3, UGT1A10, UGT2A3, UGT2B15, UGT3A1, UNC5D, VAX1, VGLL2, VWA3A, WFDC5, ZMAT4, ZNF80, ZNF831
